Paper: PMC7397201
Gene lists read by software from the paper's tables and supplementary files (Rummagene). Names were converted to human gene symbols, whatever the organism studied; row order is not kept.

Column: molecules-25-03145.nxml--Protein
Caption: compounds, thirty new lead activators were identified. Among these compounds 2-(2-((4-bromophenyl)amino)-2-oxoethoxy)-N-(2-(methyl(phenyl)amino)-2-oxoethyl)benzamide (ML266 (or NCGC00182186), **Table 1**  Summary of the diseases due to enzyme misfolding for which a non-inhibitor pharmacological chaperone has been describedStructureGcaseα-Gal AGAAGALCPAHUORIIISATRPMM2
Genes (5): ATR, GAA, GALC, PAH, PMM2
